Gene lists read by software from the paper's tables and supplementary files (Rummagene). Names were converted to human gene symbols, whatever the organism studied; row order is not kept.

Genes (13): CHI3L2, TSPAN11, COL5A1, PPIA, COL3A1, COL27A1, CFD, FGF2, TMEM176A, CD14, HILPDA, CSN1S1, HOXC8
Column: v1.xml-Table_2-Gene_symbol

Genes (39): CD72, DEFB1, HOXC8, CSN1S1, CFD, RHOBTB3, PFKFB3, COL3A1, TPPP, CCDC80, TMEM176A, TSPAN11, COL5A1, DUT, INSIG1, NCF1, CYP1B1, PPP6R1, C11orf96, LEO1, HILPDA, CD14, UCKL1, CRIP1, LYNX1, GFPT2, SLC25A37, UHRF2, DEPP1, VSIG10, CSF1R, C1QB, INCENP, ITM2C, FGF2, CLEC18B, CHI3L2, COL27A1, ZRANB2
Column: v1.xml-Table_3-Gene_symbol

Paper: PMC6536326
